Gene lists read by software from the paper's tables and supplementary files (Rummagene). Names were converted to human gene symbols, whatever the organism studied; row order is not kept.

Genes (422): BRAF, DKC1, RBM39, TNKS, UBR1, MRPS24, KALRN, COL4A6, TP53BP1, TNNT3, TUBGCP3, DCLRE1C, CLIC2, UQCR11, ELP3, HMCN1, DNAJA3, LAGE3, EEF2, COQ9, CGN, IPO8, IL19, MCM10, PARP14, CIDEB, TMEM248, TSPAN16, HNRNPL, HEXIM1, ESRP2, DLG1, TMOD4, SLIRP, LPIN3, TYSND1, IGFLR1, PICALM, HBB, TRO, UBXN8, CHPF, P3H2, IRAK1, PWP2, GULP1, TMED5, PPARD, SPNS1, DMKN, RNF43, TP53I3, ATXN10, SMIM7, CSF1, APOBEC3D, MRPS10, MPP1, RAB2B, IFNGR2, PSRC1, IFI35, NET1, TARS1, DOLPP1, KAT6A, SPAG7, ABTB3, PSMD8, FBXO7, CRAT, GRIN3A, HAUS7, MEN1, DIMT1, STEAP1, BIRC6, ST7L, PSMB4, COX5B, ACTR5, ZNF229, CD180, CDK5RAP2, ADAMTS17, G6PD, PTPA, APOL4, ARRB1, IP6K2, CREM, PDHX, CHRNA6, MAPKAPK3, ELP5, IER5L, TMT1B, SYS1, TEF, GART, SGSM2, SACK1A, CAPZA2, HJURP, B4GALNT1, RANBP10, SNX27, ARL2, MITD1, PLXDC1, CNIH1, CEP135, STAB2, MYC, RUNX1T1, CEP43, HYPK, AGFG2, NPC1, VPS33A, LBR, GALNT6, SNX19, UROC1, GSTK1, AMOTL1, CD80, PSMB7, ETV7, ZNF566, EIF2S2, CREBL2, GPR156, CRABP2, VPS18, COMMD2, PRDX3, MMP10, ZNF367, PAK4, ZNF615, ICAM4, CPNE1, POU1F1, PLXNB3, DEFB123, SRP68, MED16, AQP10, DENND1C, TMEM198, FBXO5, NUP188, ESR2, GADD45GIP1, NUP160, CENPW, NCBP3, PPP2R1A, CTSH, MUC1, MRPS30, MCM3, L1CAM, COL27A1, RPS24, MANF, ATN1, ZG16B, CAV1, INHA, TPR, PIGS, UBR5, INO80, KATNAL1, ZNF804B, ZNF613, GRM8, AKT1, HECW2, HCFC1, GAS7, RAB3GAP1, ZNHIT2, PBDC1, EDEM2, TSPAN32, MRPL17, KCND1, RBMS3, GMPPA, SF1, RRAGA, MTX3, CCDC43, TDRD7, ACTR3, NIF3L1, ICAM1, EPHB1, PKLR, GCH1, PISD, APEX1, ZNF655, ZNF763, AHCYL1, ZNF20, HDAC7, PPRC1, TIMM50, GAS2L1, GEN1, TMED1, GPR146, PLEKHF2, POLR1F, FDPS, ZNF462, IRF1, HSF1, TNFRSF19, CNTRL, ALDH1A3, TGFB2, ZSCAN22, NAA35, SERF2, AIM2, SPINK4, GPN1, TMEM69, F2RL3, RAD52, EIF3E, XIAP, RPAP1, RPLP1, HMGB1, DRC8, IRF7, VPS33B, TMUB1, ST7, FGF17, OR2L13, KLHDC9, PLSCR2, CCRL2, IKBKG, RPP30, MICU2, NBN, CHPF2, SHISA5, VPS41, ATP13A1, RPRD2, HEBP2, MKLN1, TMBIM6, CHD2, CPSF2, NFE2L2, MTX1, NPRL3, OXCT1, ABCA7, MYBPHL, SLC1A3, PNPLA8, ABHD5, VWA5A, FOXO3, ALDH3B1, RPL39L, UQCRQ, ATP2A3, ATG4C, ZW10, GRIA1, SBNO2, BCL2L14, DIP2B, SYNJ1, MB, MRPS18B, ATP5PO, NMI, ACKR5, TNFRSF18, DCLRE1B, CRYAA, KDM6A, DONSON, PPP1R15A, PPP1R8, TSFM, PSD4, SGK1, SEMA4B, VKORC1, LAP3, MRPL46, ACVR1C, HS1BP3, SIRT2, BUD13, PRR19, HACD2, LYL1, SNRNP27, STAR, BRD8, IRF9, KDM3A, NRXN2, CCM2, DDX50, GLG1, ARF5, CDC7, BICD2, TTC17, TPBG, MAK16, ACBD4, FECH, FUCA1, SRSF1, ACKR1, AP3S1, TFR2, LPCAT3, PROS1, BATF2, PAGE4, AP4E1, ACKR3, C1R, HSPA5, CERT1, SIGLEC14, NT5C3A, TYW2, EARS2, ELMO3, U2AF1, PMPCB, COQ5, SDHAF2, DYNLL1, TMEM187, ZPR1, TRAPPC6A, ANKRD46, ITGA10, IRF2, MYD88, RPL10, SNU13, UBAP1, ASIC4, RNF40, DEPDC5, ELL3, HTR5A, BMF, PPIP5K2, NCOA7, LUC7L, TIPE1, TMEM184A, GALT, SNX3, ARLN, MTMR9, LCP2, ARRDC4, RAD50, DDX56, NR1H3, KHDRBS1, SUPT3H, STAG1, DHX16, UGT1A9, LRRC59, KSR1, P4HA2, POMT2, DNM2, CCL16, P2RX6, EIF1, MCM5, ZC3HAV1, DPYSL3, RRBP1, RNF26, C4orf46, MAN1A1, NARS1, ABCA2, MAPKBP1, EGLN2, CCDC59, NES, SLC2A13, AFG1L, RAVER1, WDR82, MTRFR, S100Z, CKMT1A, KIF2A, HINT2, HELB, EP300, PRSS35, TGDS
Column: gb-2012-13-9-r50-S2.txt--TSSannote
Caption: from our TFBS predictions and measurements are available in Table 4 in Additional file **2**  Additional file 2Supplementary Table S5, data from luciferase assays, in tab-delimited text format  Click here for file

Genes (10): GATA1, STAT1, USF1, E2F6, MAX, CTCF, USF2, YY1, GATA2, E2F4
Column: gb-2012-13-9-r50-S2.txt--TF

Genes (33): NARS1, TSFM, ANKRD46, ELP5, PLSCR2, GSTK1, SBNO2, PAK4, DCLRE1C, ATG4C, CEP135, DIMT1, TIPE1, EGLN2, IP6K2, IRF7, CRYAA, GART, COQ5, BICD2, NMI, ELP3, UBR5, MTMR9, IRF9, POMT2, CTSH, SYNJ1, CPNE1, ZPR1, KIF2A, PSMB4, CPSF2
Column: gb-2012-13-9-r50.nxml--Ubiquitously_activated
Caption: and insulator-binding protein [25-27], but is also known to act both as a repressor [**3**]  Summary of genes regulated by ubiquitously functional TFBSs for five TFs: CTCF, GABP, GATA2, STAT1, and YY1CCM2HCFC1RPS24TMED5XXbac-BPG116M5.1ZNF367AC091153.1ATP5OBIRC6dCAPZA2CXorf26DKFZp434H247EFHA1MRPS10cMRPS18BacdNUP160OXCT1PSMD8acSNX27SNX3adSRP68adTNKS

Genes (19): BIRC6, SNX27, PBDC1, CCM2, NUP160, TNKS, ATP5PO, OXCT1, MRPS18B, RPS24, MRPS10, CAPZA2, SNX3, TMED5, SRP68, ZNF367, PSMD8, MICU2, HCFC1
Column: gb-2012-13-9-r50.nxml--Ubiquitously_repressed

Paper: PMC3491394
